Paper: PMC6107664
Gene lists read by software from the paper's tables and supplementary files (Rummagene). Names were converted to human gene symbols, whatever the organism studied; row order is not kept.

Column: 41598_2018_31027_MOESM2_ESM.xlsx-genelist-new-Unnamed_0
Caption: then predicted the group of leave-out patients. We repeated the two steps until all **2**  Supplementary table 2
Genes (397): DOP1A STC2 AQP3 RND2 TFRC AKAP3 SLC37A3 WARS2 PLD6 MYOM3 PLA2G5 FAM149A COMMD9 ACOT11 DIDO1 OR1L6 MTCH1 JCAD SIX4 INMT SORL1 ANXA9 POLE4 HOXB9 HPS1 FREM3 P2RY12 MAL YIPF2 HBG2 CCL3 CYP11B2 SWAP70 GNA13 SH3BGRL THAP9 DNAJC24 MACROH2A2 NHERF2 FICD SVOPL UBXN7 CRTC3 TSPAN7 KDM7A RPGRIP1 TTC39C PYM1 AADAC PRRG4 NEUROD6 NMNAT1 APOA1 CCL26 NOXA1 SMARCAL1 MYNN GRAP2 SFRP1 HELZ2 ZNF280C PARP16 KLF17 AKR1C1 GCNT2 PTDSS1 NFIA HSPB8 TMEM184C IFT54 SLC27A5 MUC21 FBXO47 RCN2 VARS2 TRMT2A GFUS CRNN SLC22A15 EIF3C LCMT2 LACRT HDGFL3 PROK2 HOXC8 OSM NFE2L3 MRPL47 STX12 SLCO3A1 HRK VIPR2 KRT78 SCUBE1 RABEP1 EIF5A2 ARHGAP27 ZNF699 AKR1C4 MND1 FBN2 LAMA2 ABCC4 ALKBH4 MSRB1 SLC4A11 PPP1R3C MAP1B NRSN1 YIPF1 ZNF185 SMURF2 CACNA1D PLEKHJ1 EDIL3 KRTAP13-1 EPCAM PEX14 HNF4G UBE2D1 NUCB2 MCHR1 WAC SLC5A7 GLI2 FAT2 CNKSR3 CYP2J2 H2AC11 ARHGAP8 NAXE SPINK4 EIF5A ACBD5 EVA1A NPM2 RSL24D1 BSN ZNF232 CRADD GMCL1 ALX1 GSTM4 CFAP58 PCDHB13 CYP46A1 NME1-NME2 KRTCAP3 SLC2A13 UNC93A SDSL SIK1 GUCA1B CHAF1A FIP1L1 TENT5C FUT6 NCCRP1 GSTM3 OR10R2 LARGE2 STX17 ZNF615 ACAD11 ATP6V1D POLR2H TECTA FOXO3B DCP1B CCL3L1 MRPL21 KCP IQGAP3 TENT5B MTPAP LIME1 TARBP1 RPL21 LOC100129098 ADCK2 CDC42EP5 IGFBP6 GPR152 KRT4 ELFN1 CYP4F11 TAF8 BARD1 RBM8A CIB3 ZSWIM7 E2F3 SLC29A4 OR10Q1 TOX4 CCDC24 UQCRFS1 FDX1 CILP2 TRIB3 FOXL1 ZFP36 SCN3B ECM1 HOXA9 LANCL1 ABCB10 SPOCK3 OTX1 DIXDC1 TUBAL3 CALCOCO1 SLC9B2 SPG21 H2AJ NDRG2 CHRNA9 PTH2 UBE3B PFKFB2 AHRR B3GNT3 PWWP3B CDKL1 GOLIM4 USP39 ERICH6 CCKAR TPMT GPX6 ITIH6 KLF15 HBA2 FPR1 ACTL8 GTF2H4 GNPTG SBSN CXCR1 UPK1A MAB21L1 ODC1 RBKS RIMS2 RAB17 GPX4 PLA2G1B ATP8B1 SYT8 PLPP6 CDC42EP3 OR8H1 TTC16 H2BC9 CD163L1 ZFP3 ZNF775 CAPN5 POLR2E FAM90A10 BMAL1 GAL3ST4 POU3F1 KRABD3 SEC11A CST3 GPC3 RERE CCL11 TLCD3A RPRD2 PEMT RPAIN ELAVL1 SERPINI2 LILRA5 SLC11A1 AKR1C2 OR2A12 CYP4F3 CHST7 GRIN2A RSPH9 ARID3B HOXB3 CREM C1QBP PRPH SNRNP35 TSKS ATP2A3 TRIM47 SAMD12 OR52H1 NANS GSTA2 SDR42E1 RNASEH2B TRIM62 POM121C DHCR24 HACD3 SCN1B MAGEA12 SLC4A1 STARD10 LRRC59 ASNS SPAST SLC29A1 CLIC3 SLFN13 KLRK1 MRAP2 SANBR DVL2 FCN3 FPR2 SSBP3 TSPAN18 SCLY ZNF426 CEACAM7 EXTL2 TM7SF3 KIAA0408 BICDL2 CRIM1 MYO1G FANCF GCLC ZBTB38 MIEF1 HMX1 PACC1 NUDT19 RIPK4 HSPA2 BCAT1 LBR RAB3B CDH23 TSSC4 TRIM24 TALDO1 DMKN KHDC1L TSPYL1 BEX5 NKX2-6 TEP1 MT1G DCDC1 AQP9 HASPIN ZNF239 CHMP4C SLC25A36 HBA1 BARX2 ZNF746 CD300LD SLC6A7 FTH1 EDN1 WASHC3 PCDHB14 GLI1 ALDH1L2 OR52E6 NLRP14 FSTL5 PRKCQ SRRM4 TMC2 COL13A1 DMXL2 DDAH1 DBN1 WNT5B PLCE1 SHD SYTL1 CABYR DGUOK NQO1 ARF3 BUB1B RTL8A ALDH7A1 PNRC1 PTH2R GABRA2 PADI3 STK39 SPTLC3 MAP1LC3B2

Column: 41598_2018_Article_31027.nxml--Gene_symbol
Caption: TPF or be potentially involved in the treatment pathway. These genes are GATS, PRIC285, ARID**3**  A list of genes that could predict the response in our SVM modelGATSPRIC285ARID3BASNSCXCR1FBN2INMTMYOM3SLC27A5STC2
Genes (9): MYOM3 HELZ2 FBN2 ARID3B INMT SLC27A5 STC2 CXCR1 ASNS
